Paper: PMC6428621
Source: Rummagene, which extracts columns of genes from supplementary tables. Genes are given as human symbols even where the study used another organism, and not in the table's order.

Column: NIHMS1503247-supplement-2.xlsx-Table_S2-Unnamed_5
Caption: which are located in three distinct loci. All findings with P<1×10−5 are given in **Table S2**
Genes (144): ACTN2 ADAMTS10 ADAMTS2 ADAMTSL1 ADGRA2 AMT ANKRD36 APBA2 ASL ATP11A ATP6V0E1 ATP9B ATXN10 BAIAP2 BCL11B BRINP3 BTBD8 C9orf85 CACNA1H CACNB4 CAD CD180 CD38 CEP112 CHRM3 CHST8 CNTNAP2 COL23A1 CREBBP CROCC CSMD3 CSNK1E DCC DEPDC5 DMGDH DOCK1 DOCK2 DOP1B DPP10 EIF4EBP2 ELP4 ENTREP2 ESRP1 FAM53B FBLN1 FSTL5 GABRR1 GARIN2 GATAD2A GOLGA6C GRIP1 HSPG2 INPP5D ITSN1 KCNN4 KCNQ1 KCNQ3 KDM4B KIF26B KIFC1 KLHL14 KRT8 KSR2 LIMK1 LRGUK LRRK1 MAP4K3 MAPK13 MAST4 MED29 MIEF2 MPHOSPH8 MPPED1 NALF1 NF1 NOL4L NOXO1 OPCML OTOG OXCT1 PBLD PDIA3 PDZD2 PGPEP1L PIEZO2 PLCB1 PLEKHA5 PNPLA3 PPARD PPFIA3 PPP1R3B PRDM16 PSEN1 PTDSS2 PUF60 RALGPS1 REV1 RFX7 RIMBP2 RNF111 RNF17 ROBO2 RPTOR SCAMP2 SCARB1 SCD5 SCPEP1 SHANK2 SLC27A6 SLC35F2 SLC39A14 SLC44A5 SORCS1 SQOR ST18 STX2 SV2B TAFA5 TBC1D1 TBX2 TDRD6 TENM3 TFDP2 TGIF1 THSD4 THSD7B TIMM50 TMEM120B TMEM18 TPP2 TRERF1 TSC1 TSPAN11 TTLL5 VEGFC WDR70 XPA XYLT1 ZNF160 ZNF318 ZNF407 ZNF563 ZNF697 ZNF768

Column: NIHMS1503247-supplement-2.xlsx-Table_S3a-Unnamed_5
Caption: which are located in three distinct loci. All findings with P<1×10−5 are given in **Table S2**
Genes (51): ATP6V1E2 BAZ2B CACNA1C CADM1 CDKL1 CLPTM1L CYP4F8 DAZAP1 DNAH9 DPYSL2 ERBB4 FAM174B FBLN2 FOCAD GAK HHAT HS3ST3B1 IPO9 KCNC1 LRRTM4 MANSC4 MCHR2 MYPN PARD3 POR PPP3CB PRKN RELN RIMS4 SBSN SCARB1 SDK1 SIL1 SLC45A1 SPPL2A SSTR5 SYCP1 TENM2 TGIF1 THOC3 TM4SF4 TMEM135 TTC39A TXNL4A ULK4 UPF3A USP4 ZHX3 ZNF560 ZNF592 ZNF98

Column: NIHMS1503247-supplement-2.xlsx-Table_S3b-Unnamed_5
Caption: which are located in three distinct loci. All findings with P<1×10−5 are given in **Table S2**
Genes (125): ACTN2 ACTR3C ADAMTS2 AMHR2 APBA2 ATF7IP2 ATP9B ATXN10 BAIAP2 BCAS3 BTBD8 C17orf75 C9orf85 CACNA1H CACNG2 CAD CADPS2 CBFA2T3 CDC42BPB CDH4 CFAP77 CNTN4 COL23A1 CORIN CREBBP CRKL CROCC DCC DEPDC5 DHRS7C DIRAS1 DLG2 DPP10 E4F1 ENTREP2 EPB41L4B ESRP1 FAM53B FBN2 FBXW8 FHIT FRY GABRR1 GALNT9 GARIN2 GNA13 GNL2 GOLGA8A GRAP GRK5 HSPG2 IBA57 IMMP1L INPP5D ITPRID1 KSR2 LAMC3 LHFPL2 LIMK1 LRGUK LRMDA LSP1 MAPK15 MAST4 MGAT1 MTCL2 MYRIP NALF1 NMU NOL4L NXN OPCML PDIA3 PES1 PIK3CD PLXDC2 PNPLA3 PPFIA3 PPM1G PPP1R3B PRKAR1B PRX PSEN1 PTDSS2 PTPRJ RCSD1 RNF17 RPS6KA4 RPTOR RSPH6A SCN8A SH3RF3 SHANK2 SKOR1 SLC27A2 SLC2A7 SLC39A14 SMOC2 SORCS1 SORCS2 STPG2 SUCLG2 SULF2 SV2B TBC1D16 TCF7L2 TDRD6 TECPR2 TENM3 THSD7B TIMM50 TMEM120B TMEM132B TPGS2 TRERF1 TSNARE1 UBTD2 USP40 VCL WDR70 WFDC1 XPA ZHX2 ZNF160 ZNF697

Column: NIHMS1503247-supplement-2.xlsx-Table_S3c-Unnamed_5
Caption: which are located in three distinct loci. All findings with P<1×10−5 are given in **Table S2**
Genes (79): ABCC1 ABCD3 ABHD18 ADAM12 ADRA1D ALPK1 ANGPTL6 ATP13A3 CAMK1D CAP2 CAPN13 CAPN15 CBFA2T3 CENPC CEP95 CERS4 CLEC10A CMIP CNIH2 CUX1 DNAH8 DNAJB6 DPP10 DRC7 EFCAB5 EYA2 FGF12 G3BP1 GNAL GPSM1 HDAC4 HIF3A HIP1 HSPA4 ITGB3 LARP1B LGALS3 LIN54 MBD5 MBP MCU MEF2D MMD2 MTMR2 MYBL2 MYO1F MYOCD NEBL NELFB NTM PANK1 PDE6A PDZD2 PHF20 PPHLN1 PPP1R13B PRKN PTPRN2 RABAC1 RADIL RFX7 RORA RUNX2 SCFD2 SCML4 SEMA4D SLC12A1 SLC39A10 SLC9A3 SLCO3A1 SORCS1 STK32B TMEM217 TOP1MT TPD52 UTRN WDR24 XKR6 ZNF544

Column: NIHMS1503247-supplement-2.xlsx-Table_S4-Unnamed_5
Caption: which are located in three distinct loci. All findings with P<1×10−5 are given in **Table S2**
Genes (42): ADAM12 AGBL1 ANKS1B AP1G1 ATP8B3 ATXN2L CAPG CC2D1B CCNJL CDKAL1 CHID1 CLYBL CORIN DAG1 DDX6 DLGAP2 DNER GABRG3 GMDS GPC5 GRHL3 KRT75 LAMA5 MAD1L1 PC PIK3CD PIP4K2A PRSS12 PTER RBM6 RDH10 REEP1 RFX8 RTN4RL1 SLC25A25 SLC38A12 SLCO1A2 STK39 TAOK3 TCEA1 WDR59 ZYG11B

Column: NIHMS1503247-supplement-2.xlsx-Table_S5-Unnamed_5
Caption: which are located in three distinct loci. All findings with P<1×10−5 are given in **Table S2**
Genes (71): ADCY2 AHNAK AKT3 AMBRA1 ANO2 APOL3 ASAP2 ASPSCR1 BRD1 BTBD9 CCDC6 CDC34 CEBPZOS CLCN3 COL27A1 COL5A1 COL6A2 CSMD1 CTNNAL1 CYFIP1 DENND1A DNM2 DNMBP EBF3 EIF2B5 FAM110B FER1L6 GAA GPBP1 GRM3 HJV KLHL28 KLHL29 LEF1 MACROH2A2 MAGI1 MCM3AP ME2 MED16 MYL2 MYO16 MYO1D N4BP2L2 NID1 NRG3 NSUN7 NUBP1 NUP160 OSBPL10 PEX7 PPP1R9A PRDM16 RBFOX1 RGS7 RSPO4 SCMH1 SLC6A6 SMARCA4 STK31 TERF2IP TJP1 TMEM232 TPO TRAPPC10 TSPAN9 TUSC3 UNC13B VAT1 XPOT ZNF365 ZSCAN5A
